Paper: PMC10172734
Gene lists read by software from the paper's tables and supplementary files (Rummagene). Names were converted to human gene symbols, whatever the organism studied; row order is not kept.

Column: MCO2-4-e234-s001.docx-0-Table_S1_A_novel_glass_slide-based_GSH_440_immune-related_protein_microarrays_3
Caption: array platform (GSH‐CAA‐440‐SW, Norcross, Georgia, USA) containing 440 immune‐related proteins (detailed list in Table **S1**)  Supporting Informating  Click here for additional data file
Genes (37): IL6, SLAMF1, EDA2R, MICA, ICAM3, CXCL13, ADAM9, CXCL9, BCAM, TIMP4, MMP3, ICAM2, CD40, CCL19, TNFRSF17, MMP13, CD276, CRP, BDNF, MMP2, FABP2, CCL20, TLR4, IFNL1, WIF1, TNFSF10, CXCL1, CXCL16, TNFSF13B, MUC16, TSLP, TNFSF14, KITLG, TREM1, NTF3, AR, LIF
